Paper: PMC11837654
Gene lists read by software from the paper's tables and supplementary files (Rummagene). Names were converted to human gene symbols, whatever the organism studied; row order is not kept.

Column: 40478_2025_1952_MOESM7_ESM.xlsx-markers_C0_subclusters-Online_Resource_Table_S1_C0_Subclustering; 40478_2025_1952_MOESM7_ESM.xlsx-markers_C0_subclusters-Unnamed_7
Genes (240): PRAME, ORMDL3, KCNIP1, SLC8A1, IRX1, DIO2, NUDT3, EEPD1, NRG1, HIGD1B, TEAD2, P2RX1, CCNL2, SLC44A1, CHST9, S100A11, PROM1, PGAM2, YWHAE, ZBTB16, HHAT, SPPL2B, PLPP4, COL4A1, SMOX, SRRM1, SMAD9, HMOX1, FRY, DIP2C, ILDR2, UHRF1, S100A16, FOXC1, ARRDC4, YTHDC1, NHERF1, MAF, PLXDC2, L1CAM, ZBTB20, GTSE1, SEMA3E, CAMK2N1, TMEM176B, SULT1C4, PHLDA1, WASF3, CACNA1E, SOX8, A2M, FTH1, PDZD8, UBE2C, ANKRD33B, ELOVL5, ASCL1, CCT3, WSB1, SPOCK2, GAB1, VSTM2L, FAM13C, GRHL3, GPT2, TPX2, EIF4EBP1, NBL1, LAMB2, PDK4, ZEB1, AARS1, ANP32E, PLAT, ERO1A, FAIM2, NEFL, LRRK2, MAML2, PTPRD, SLIT2, FNDC7, SCN4B, CDK1, HSD17B11, GDAP1, SERPINB1, DSTN, RGS5, RAP2A, VGLL4, EVI2A, NDRG2, PER1, NCAPG, ADAMTS4, FXYD5, GNG11, SPAG9, H2AC8, H3C10, AURKB, MS4A6A, SH3PXD2A, TCIM, EBF1, SOCS3, NISCH, SOD3, ECE1, PEG3, CLDND1, KPNB1, SLC30A1, CLEC2B, ANTXR1, GNB4, PDIA6, DPYSL2, KIFC1, INF2, CCDC71L, GLIPR1, SPSB1, SLC1A4, COXFA4L2, RSAD2, PTPRN, MYC, PTK2B, NDUFS5, SOX2, GOLM1, NR2F2, KCNJ10, PXDN, DNAJB9, FADS1, STRN4, KLF12, ALDH1L1, LSP1, MIDN, ABCC9, B4GALNT4, RANBP3L, ZCCHC12, CHN1, CTNND2, SCN8A, VCAN, ENAH, HSPH1, MTHFD2, RIF1, ASPH, TIMP1, PCBP2, PI15, RALGDS, PLVAP, RTN1, PCDH7, TACC3, PSMA7, NHP2, AFAP1L2, NTRK3, LUZP2, CRMP1, SIRT2, GPRASP1, OAZ1, CDCA8, NES, MEF2A, HIPK2, IL18, PPP2R5A, MXD3, ICAM2, SRARP, TMEM63A, PBXIP1, PLPP1, LFNG, APOC2, ZNF621, EPB41L3, CCND2, ADCYAP1R1, FOXP1, EEF2, TTYH3, AHCYL1, CPEB1, SLC7A1, DDR1, KIF3C, SFRP1, IL11, MVK, MIB2, H3-3B, RRM2, LY6H, FRMD4A, CHST11, FGF12, ARHGAP44, PAPPA2, ERG, TEAD4, CRISPLD1, CLK1, ABI3BP, BTBD3, ARHGEF39, TUBB6, STX2, DMPK, SESN2, APP, ATP1A2, SMC4, AHNAK, ANKFY1, BCL11A, ATP1B2, SEMA5A, RNF213, CLPTM1, ASPNAT, FAM181B, SPTAN1, FBLN5, CBX4, TMTC1, CHST1, COX7C
